Paper: PMC12307952
Source: Rummagene, which extracts columns of genes from supplementary tables. Genes are given as human symbols even where the study used another organism, and not in the table's order.

Column: 42004_2025_Article_1598.nxml-Table_4-Target
Genes (6): BCL6, HDAC1, KRAS, DYRK1A, PTPN1, ALK

Column: 42004_2025_Article_1598.nxml-Table_13-Target
Genes (5): BRD9, BCL6, AR, IRAK4, BTK
